Gene lists read by software from the paper's tables and supplementary files (Rummagene). Names were converted to human gene symbols, whatever the organism studied; row order is not kept.

Genes (9): CCR7, CD19, CD28, CD4, CD69, CD8A, IL7R, PDCD1, PTPRC
Column: Table1.docx-0-Marker

Paper: PMC11872936
